Paper: PMC9874765
Gene lists read by software from the paper's tables and supplementary files (Rummagene). Names were converted to human gene symbols, whatever the organism studied; row order is not kept.

Column: PAI-33-0-s002.docx-4-Gene; PAI-33-0-s002.docx-5-Gene
Genes (31): IFIT2, HERC5, IFIT1, STAT1, LY6E, CXCL9, DDX60, LAMP3, ISG15, EPSTI1, IFI27, HERC6, IFI44L, CIITA, IFIT3, SIGLEC1, OAS2, GBP1, CXCL10, OASL, OAS3, RSAD2, OAS1, SOCS1, SPATS2L, RTP4, USP18, IFI44, IFIT5, IFI6, MX1

Column: PAI-33-0-s002.docx-6-Gene_symbol
Genes (22): USP18, LAMP3, OAS2, OAS3, IFI6, LY6E, SOCS1, IFIT2, HERC5, SPATS2L, GBP1, MX1, OAS1, EPSTI1, OASL, IFIT5, DDX60, RTP4, IFIT3, HERC6, CXCL10, IFI44
